Paper: PMC11327259
Source: Rummagene, which extracts columns of genes from supplementary tables. Genes are given as human symbols even where the study used another organism, and not in the table's order.

Column: 43856_2024_589_MOESM4_ESM.xlsx-Differing_upregulated_genes-Unnamed_1
Genes (132): ABCA8, ABCA9, ABCB11, ABCC9, ABLIM3, ACSM5, ADAMTS18, ADD2, ADIPOQ, AGTR1, AHNAK2, AKAP12, ANGPTL1, APOA2, AQP2, ASTN1, ATP1A2, ATP6V1B1, AVPR2, BARX1, BHMT2, CACNA2D1, CADM3, CAMK2B, CCBE1, CCL14, CCN5, CD177, CDO1, CGB5, CIDEA, CIDEC, CILP, CLDN11, COLGALT2, CORO2B, CRABP2, CRLF1, CRYGN, CSMD3, CST2, CTNNA3, DCBLD2, DRC11, EBF2, EMX2, F5, FAM43B, FGFBP2, FLNC, FMO1, GDF5, GPIHBP1, GREB1L, HAS1, HEPACAM, HEPHL1, HEPN1, HOXC6, HOXC9, HP, HS6ST3, HSPA6, IGF1, IGFL2, IL20RB, IL31RA, IRX6, ITGA10, ITIH3, KCNA1, KCNB1, KCNK3, L1CAM, LBP, LVRN, LYPD3, MAMDC2, MAOB, MGAT5B, MRAP, MYH11, MYH13, NEXMIF, NGF, NGFR, NKX2-5, NLGN1, NOX5, NRG3, NTMT2, ODAM, PADI1, PAPPA2, PCOLCE2, PCYT1B, PKP1, PLAAT5, PLXNB3, PRL, PRND, PSAPL1, PSD, PTH1R, RERGL, RIMS2, RNF112, RSPO3, SACK1A, SCRG1, SERPINB7, SFRP1, SGCA, SGCG, SLC10A2, SLC6A19, SNCB, SNCG, STAC2, SYNM, SYNPO2, SYNPO2L, THSD7B, TLL1, TNFRSF11B, TPSD1, TREML2, WNT7A, XIRP1, ZBED2, ZNF385D, ZPLD1

Column: 43856_2024_589_MOESM4_ESM.xlsx-Differing_upregulated_genes-Unnamed_2
Genes (130): A2ML1, ACADL, ACP7, ACTL8, ANKRD1, ANO3, APLP1, ATP1A3, BEAN1, BNC1, C5orf46, C6orf15, CALHM3, CBLN4, CCDC33, CDH2, CDH4, CHIT1, CHST4, CLDN18, CNTFR, COL11A1, CSMD2, CST6, CTNNA2, CXCL17, CYP24A1, CYP4F8, DLX5, DMRTC1B, DNAH11, DNER, ECEL1, ELFN2, EPHB6, EPYC, ESRRB, FABP3, FADS6, FAM133A, FGF5, FNDC1, FOXC2, FOXN1, FST, FSTL5, GBP7, GDF10, GPR83, GTSF1, HAMP, HS3ST2, HS3ST5, HYAL4, IGFN1, ITIH2, KANK4, KCNJ13, KCNS1, KRT4, KRT5, KYNU, LRRC4C, LY6D, MAP2, MUC16, NALCN, NAV3, NCCRP1, NMUR2, NOG, NOVA1, NPY5R, ONECUT3, ORM1, PAX7, PCDH10, PCDH19, PCDHA10, PCDHA11, PCDHA12, PLAAT1, PLEKHG4B, POPDC3, PRSS21, PRSS35, PSCA, PTPRZ1, RET, RGS4, RGS7, ROPN1B, RP1, S100A2, SERPINB2, SIX1, SLC37A2, SLC4A10, SLC5A8, SPATA46, SPP1, SPRR2D, ST8SIA2, STEAP4, SVOP, SVOPL, SYNDIG1L, TDRD9, TENM1, TENM2, TINCR, TMEM132C, TMEM229A, TNFRSF19, TNNI3K, TNNT1, TRPM8, UNC5A, UPK2, UPK3B, UST, VAX1, VGLL1, VGLL3, VTCN1, WFDC12, WNT16, WNT7B, XG, ZFP92

Column: 43856_2024_589_MOESM5_ESM.xlsx-DE05_onlyTAF_vs_doublepositive-Differential_gene_expression_analysis_only_TAF_vs_double_positive
Genes (157): AADAC, ABHD11, ABLIM3, ACADM, ACTR3B, ADH1B, ADIPOQ, AIRIM, AKAP3, AKR1C1, AKR1C2, ANGPTL4, ANO7, ANXA8, APOA2, APOB, AQP5, ARL4D, ARX, ATP6V1C2, AVPR2, C6, CABP7, CACNA1B, CALB2, CALN1, CATSPER1, CCL14, CD177, CD22, CD36, CFAP69, CHN2, CILP, CLDN5, COL4A3, CORO2B, CPT2, CRLF1, CSPG5, CTH, DCBLD2, DESI2, EHBP1, ELAPOR1, ENTHD1, EPHA10, EYA1, F5, FABP4, FAM20B, FGGY, GALNT8, GLDC, GPD1L, GPIHBP1, GUCA2A, HAS3, HAVCR1, HEMK1, HEY1, HMGA2, HORMAD1, HP, HSD3B2, HSPA1A, HSPA6, IGF2, IGFL1, IGLON5, IL1RAP, INSIG2, IP6K2, ITGB1, KCNA6, KCTD16, KIF19, KLHL30, KLK3, KRT14, KRT17, L1CAM, LAMC2, LARS2, LBP, LCN15, LEP, LGALS12, LIPE, LPGAT1, LRAT, LRRN4, MAMDC4, MEGF11, MELTF, MEP1B, MLLT11, MOB3C, MS4A12, MUTYH, NAT16, NGF, NGFR, NGLY1, NPR3, NTSR1, NXPE2, ORM1, PARP3, PCDHGA7, PLAAT5, PLIN1, PLIN4, PLXNB3, PPBP, PPP4R4, PRG4, PROZ, RANBP3L, RBFOX3, RBM15B, RETNLB, RGMB, RNF112, RNF207, RPL10L, SCN4A, SDK2, SELENBP1, SERPINA5, SFTPB, SH3GL2, SLC26A9, SLC2A1, SLC34A2, SLC35F3, SLC6A15, SLC6A19, SNCG, SPESP1, STOML3, STX6, SYT12, TG, TLL1, TMEM132E, TMEM154, TMEM38A, TNFRSF11B, TOE1, TP63, TRARG1, TREML2, USP19, VEGFA, ZBED2, ZBTB20

Column: 43856_2024_589_MOESM5_ESM.xlsx-DE05_onlyTAF_vs_doublenegative-Differential_gene_expression_analysis_only_TAF_vs_double_negative
Genes (93): APLP1, ARID3A, BST1, C2CD4A, C7orf57, CBLN4, CCDC167, CDKAL1, CLCNKB, CLDN10, COQ8B, CSMD2, CSPG5, CXCL17, CYTH3, DMRTC1B, DNAH11, DNAH7, DNER, ECEL1, ELFN2, EPB41L4A, EYA2, FABP3, FZD10, GABRA4, GP5, GPAT2, GPR83, GRID1, GRM1, HLA-DOA, HMGA1, HNRNPL, HORMAD1, HRNR, HS3ST2, HYAL4, IGF2, IL17REL, INS-IGF2, KRT4, MAGI2, MUC15, MUC16, NAT16, NFE2L3, NFKBIB, NPY1R, ORM1, PBX2, PCDH19, PCDHA12, PIH1D1, PLEKHG4B, PPBP, PROZ, PRSS35, PSCA, PVR, QDPR, RALGPS1, RET, RNF207, RNF8, SCAMP5, SDK2, SEMA3D, SERPINA3, SHC4, SIX1, SLC37A2, SLX1B, SNRPC, SREK1IP1, ST8SIA2, STEAP4, SYP, SYT12, TINCR, TMEM252, TNFRSF19, TNNC1, UPK3B, UST, VGLL1, VGLL3, WDR54, WIPF3, WNT7B, ZNF365, ZNF444, ZP2
